Paper: PMC7443189
Gene lists read by software from the paper's tables and supplementary files (Rummagene). Names were converted to human gene symbols, whatever the organism studied; row order is not kept.

Column: 41419_2020_Article_2912.nxml--Gene
Caption: instructions (TsingKe Biological Technology, TSE202). Primers used in this work are shown in Table **1**  Primers used to quantify genes expression in this workELANLRP3IL-1βIL18MCP-1P22phoxP47phoxP67phoxgp91phoxGAPDHAPJ
Genes (6): IL18, CCL2, GAPDH, APLNR, APELA, NLRP3
